Paper: PMC4430703 (part 1 of 4)
Source: Rummagene, which extracts columns of genes from supplementary tables. Genes are given as human symbols even where the study used another organism, and not in the table's order.

Column: leu2014331x15.xlsx-Sup_Table_S13-DDR_genes-List_of_genes_bound_by_the_BRCA1-BCLAF1-SF3B1_complex
Caption: Click here for additional data file
Genes (671): AASS, ABCC10, ABHD18, ABL1, ABLIM1, ACIN1, ACMSD, ACSL4, ACSM5, ACTRT1, ADAMTS12, ADH6, AGTR2, AKAP13, AKAP3, AKR1D1, AKT3, ALDH9A1, ALG2, AMD1, AMTN, AMY1A, AMY1B, AMY1C, ANGPTL1, ANPEP, ANXA5, AP1B1, APCS, APOC1, APOLD1, ARAP1, ARHGAP24, ARHGAP4, ARHGEF28, ARL17A, ARL17B, ARMC3, ASCL3, ATF5, ATL1, ATP1A2, ATP1A4, ATP6V0A1, ATRIP, B3GALNT1, B3GALNT2, BAAT, BACH1, BAG4, BBS12, BCL2A1, BEX3, BEX4, BIRC2, BIRC3, BMP15, BMX, BNIP1, BOLA1, BPNT1, BRCC3, BRD2, BRDT, BRIP1, BSDC1, C14orf93, C1RL, C20orf141, C3orf38, C6, C8orf44-SGK3, C9orf152, CASP5, CASP7, CBLL1, CCDC126, CCDC152, CCDC62, CCDC88B, CCDC90B, CCDC97, CCKBR, CCNB1, CCND1, CCND2, CCSER1, CCT8L2, CD2, CD27, CD38, CD5, CDC14B, CDC14C, CDC42SE1, CDIN1, CENATAC, CEP112, CEP43, CEP72, CFAP126, CFAP410, CFAP73, CFTR, CGGBP1, CHCHD6, CHERP, CHI3L2, CHRDL1, CHRM2, CHRNB2, CHRNE, CHSY1, CHTF8, CHUK, CIPC, CLDN10, CLIP2, CMC4, CNGB3, CNP, COMP, COPS7B, CORO1A, COX7A2, CPEB1, CREM, CRIPTO3, CRYZ, CRYZL1, CSAG1, CSAG2, CSAG3, CSDE1, CT55, CT83, CTAG1A, CTAG1B, CTNNA3, CUL4B, DACH2, DCTN5, DCTPP1, DEFB115, DEFB125, DEFB131A, DEFB134, DENND2B, DISC1, DMRTC1, DMRTC1B, DMRTC2, DPY19L2, DTNA, DUSP23, DYRK4, EDEM3, EHBP1, EIF2S1, EIF3G, ELK4, ELOVL5, ENAH, ENPP3, ENY2, ERCC4, ERCC6L2, ERLIN2, ERP29, EXO1, FAM177A1, FAM184A, FAM216A, FAM229B, FAM47C, FAM47E, FAS, FASTKD2, FBXL20, FCGR3A, FCRL2, FGF11, FGF13, FHL5, FKBP15, FOXD1, FOXD4L4, FRG1, FRG2C, FSHB, FURIN, FUT4, GABPB2, GATA2, GBP5, GBP6, GCG, GCLM, GCNA, GIMAP6, GIN1, GK2, GOLGA8A, GPHRB, GPN3, GPR150, GPR15LG, GRIN3A, GRM7, GSTA3, GTF2H1, GTF2H2, GTF2H2C, GTF2H2C_2, GYPB, GYPE, H2AC13, H2AC16, H2AC21, H2BC14, H2BC18, H2BC21, H3-4, H3C10, H3C13, HAUS2, HBB, HBD, HCCS, HDGFL2, HEATR1, HECTD4, HEXA, HLA-B, HNRNPF, HSD3B1, HSPB8, HSPBAP1, HTR5A, IARS2, IFI16, IFNA10, IFNA14, IFNA16, IFNA7, IL4I1, IRAK4, ITGA6, ITLN1, ITSN1, JADE3, KATNB1, KCNIP4, KCNK2, KCNMB3, KCTD18, KIAA1143, KIF15, KIR2DL2, KIR2DL3, KIR3DL3, KITLG, KRT6B, KRTAP10-1, KRTAP10-6, KRTAP10-7, KRTAP19-2, KRTAP19-3, KRTAP19-4, KRTAP19-5, L3MBTL2, LGALS2, LIG1, LILRB4, LIPK, LPIN2, LRIG1, LRRC37A3, LRRC57, LSM1, LTN1, LY6H, LYPD4, LYVE1, M6PR, MAEL, MAGEA12, MAGEA2, MAGEA2B, MAGEA3, MAGEA4, MAGEA6, MAGEB18, MAGED1, MAST1, MATN3, MCFD2, MDH1B, MDM4, MED12L, MED26, MEF2A, MEGF9, MEIS3, MEP1B, MFAP3L, MFSD8, MGAM, MGAT1, MGST1, MGST3, MIA2, MIMS2, MLLT11, MOBP, MORN5, MS4A13, MS4A8, MTCP1, MYH11, NAA10, NACA2, NAGPA, NAP1L2, NBPF10, NBPF11, NBR1, NCAN, NDUFA8, NDUFA9, NDUFB9, NECAP1, NEMP2, NET1, NFIX, NFKB1, NIBAN1, NINJ1, NLRP11, NLRP4, NOC3L, NOTCH2, NOX4, NPM1, NR2C2AP, NR3C1, NRAP, NRAS, NSF, NUB1, NUDCD1, NUDT10, NUDT17, NUMA1, NUP210L, NUP62, NUTM2D, OCRL, ODAD4, OFD1, OR10A6, OR11H1, OR11H12, OR13H1, OR1B1, OR1M1, OR2A12, OR2A4, OR2H1, OR2W3, OR4A15, OR4A16, OR4A47, OR4C45, OR4F6, OR4K5, OR4N2, OR52E2, OR52L1, OR56A1, OR56A3, OR5D16, OR5H1, OR5H15, OR5P3, OR6C6, OR6C74, OR6N1, OR8B2, OR8B3, OR8G1, P2RY14, PAGE2, PALB2, PALLD, PALM2AKAP2, PARG, PBDC1, PCARE, PCCA, PCDHA1, PCDHA10, PCDHA11, PCDHA12, PCDHA13, PCDHA2, PCDHA3, PCDHA4, PCDHA5, PCDHA6, PCDHA7, PCDHA8, PCDHA9, PCDHGA1, PCDHGA2, PCDHGA3, PCDHGA4, PCDHGA5, PCDHGA6, PCDHGA7, PCDHGA8, PCDHGA9, PCDHGB1, PCDHGB2, PCDHGB3, PCDHGB4, PCDHGB5, PCTP, PDILT, PEAK1, PEG10, PHB1, PHC1, PIAS1, PIGP, PIK3R4, PIP, PLCXD2, PLG, PLGLB1, PLGLB2, PLK5, PLOD2, PLP1, PMS2, POLA2, POLH, POLR2J2, POTEC, POTED, PPARG, PPIP5K2, PPP1R2B, PPP1R8, PPP2R2B, PRAMEF10, PRAMEF15, PRAMEF7, PRAMEF8, PRAMEF9, PRG4, PRKAG2, PRMT9, PRR11, PRR20A, PRR20B, PRR20C, PRR20D, PRR20E, PSG2, PSMA4, PSMB1, PSME3IP1, PTH, PTK2, PTPN6, PTPRN, PTTG1, PUM1, PUM2, PUS7L, PWWP3B, RAB32, RAB42, RAB4A, RALGPS2, RAP1GDS1, RAVER2, RB1, RBM26, RCN2, RGPD1, RGPD2, RGS3, RGS5, RHOXF2, RHOXF2B, RIC1, RIPK1, RNASE3, RNF139, RNF220, RNF26, ROBO2, RPS6KA6, RSPRY1, RTBDN, RTL8B, RTL8C, RTRAF, RUSF1, S100A11, SCAMP5, SCAND3, SCAPER, SDCBP, SEC22C, SEC61B, SERF1A, SERF1B, SERPINB10, SETMAR, SFMBT1, SGCE, SGK3, SGMS2, SGSM2, SHISA3, SIMC1, SKA2, SLAIN1, SLC13A3, SLC17A4, SLC25A44, SLC31A1, SLC38A9, SLC40A1, SLC49A4, SLC7A2, SLFN14, SMAD3, SMAD4, SMCO2, SND1, SNRPC, SNRPG, SNX24, SOWAHA, SP3, SPANXN5, SPART, SPATA24, SRGAP2, SRPRB, SS18L2, SSUH2, STAT1, STT3B, STX17, SUPV3L1, SYNPR, SYT16, SYTL4, TAAR2, TAAR8, TAF13, TAS2R4, TAS2R41, TASOR2, TATDN1, TATDN2, TBC1D20, TBC1D8B, TBP, TCEA1, TCEAL3, TCEAL6, TCEAL7, TDRD12, TENM2, TGFBR2, TGS1, THUMPD1, TIMCC, TINF2, TM4SF4, TMEM102, TMEM116, TMEM150C, TMEM244, TMEM68, TMPRSS11F, TMSB15A, TNMD, TNPO3, TP53RK, TP53TG3, TP53TG3B, TPM3, TRAF5, TRAPPC2, TRIM24, TRIM51, TRMT10C, TRPM8, TSLP, TSPEAR, TSR1, TTBK1, TTC3, TTC7A, TUBB8, TUBE1, TYW3, UBE2D1, UBE2Q1, UBE2Q2, UBE2U, UBN2, UBTFL1, UGT1A10, UGT1A3, UGT1A4, UGT1A5, UGT1A6, UGT1A7, UGT1A8, UGT1A9, UGT2B28, ULBP2, UNC80, UQCC2, USP22, USP30, USP50, UTP4, WASHC2A, WDR11, WFDC8, XPC, XPO5, ZBED8L, ZBTB44, ZC3H12C, ZFP30, ZFP62, ZKSCAN5, ZNF10, ZNF177, ZNF256, ZNF285, ZNF286A, ZNF302, ZNF354C, ZNF394, ZNF44, ZNF441, ZNF559-ZNF177, ZNF622, ZNF627, ZNF655, ZNF711, ZNF717, ZNF761, ZNF793, ZNF92, ZNF99, ZNG1E, ZNG1F, ZSCAN9, ZSWIM5

Column: leu2014331x15.xlsx-Sup_Table_S13-DDR_genes-Overlap_with_EdgeR_significant_data
Caption: Click here for additional data file
Genes (9): AASS, B3GALNT1, CCDC88B, CCNB1, GYPB, H2BC21, HBB, NET1, NPM1

Column: leu2014331x15.xlsx-Sup_Table_S13-DDR_genes-Unnamed_8
Caption: Click here for additional data file
Genes (56): AASS, ACSM5, AKAP13, AKT3, ANPEP, APOC1, APOLD1, B3GALNT1, BCL2A1, BIRC3, BRD2, C14orf93, CBLL1, CCDC88B, CCDC97, CCNB1, CCND1, CENATAC, CHI3L2, CHRNE, CPEB1, CREM, ENPP3, FAM177A1, GATA2, GCLM, GCNA, GIMAP6, GYPB, H2BC21, HBB, HBD, IL4I1, LGALS2, LRIG1, LY6H, NDUFA8, NFKB1, NR3C1, P2RY14, PLGLB1, PPP2R2B, PRMT9, PRR11, PTPRN, RAB42, RGS5, SGMS2, SGSM2, SLC25A44, SLC40A1, SNX24, STAT1, TRAF5, ZFP30, ZNF10

Column: leu2014331x15.xlsx-Sup_Table_S13-DDR_genes-Overlap_with_Dexseq_significant_data
Caption: Click here for additional data file
Genes (40): ACSM5, AKAP13, ARAP1, BIRC2, CCDC90B, CHERP, CNP, EDEM3, ENY2, FAM177A1, FGF11, HCCS, ITSN1, KATNB1, LPIN2, MDM4, NAA10, NBPF11, NBR1, NPM1, NUMA1, PIAS1, PIGP, PSMA4, PTK2, PTPRN, RCN2, SCAPER, SMAD4, SNRPG, SPART, TBC1D20, TCEA1, TPM3, TTC3, TUBE1, ZBTB44, ZNF441, ZNF655, ZNG1E

Column: leu2014331x15.xlsx-Sup_Table_S13-DDR_genes-Unnamed_14
Caption: Click here for additional data file
Genes (55): ABL1, AKAP13, ANPEP, ANXA5, APOC1, ARAP1, CCDC97, CENATAC, CHERP, CHRDL1, CHUK, CNP, CORO1A, CREM, CSDE1, DTNA, EIF3G, ENY2, FURIN, GOLGA8A, GYPB, HAUS2, KATNB1, LIG1, M6PR, MGAT1, NAA10, NBR1, NFIX, NINJ1, NPM1, NUMA1, PLCXD2, PTPN6, PUM1, RB1, RBM26, RIC1, RNF220, SCAMP5, SEC22C, SGSM2, SND1, TBC1D20, TGS1, TINF2, TPM3, TTC3, TTC7A, UBE2Q1, WDR11, ZBTB44, ZNF177, ZNF286A, ZNG1E

Column: leu2014331x8.xlsx-Sup_Table_S6-EdgeR_MTvsCON_0_05-GeneID
Caption: Click here for additional data file
Genes (1477): A4GALT, AACS, AARS1, AASS, ABCA2, ABCA9, ABCB7, ABCC3, ABHD17C, ABI3BP, ACAP3, ACAT1, ACD, ACE, ACHE, ACOD1, ACOT2, ACOT4, ACR, ACSBG1, ACSL6, ACSM5, ADAM8, ADAMTS1, ADAMTS14, ADAMTS4, ADAMTS6, ADAMTSL4, ADCY1, ADCY7, ADCY9, ADD2, ADGRA2, ADGRE2, ADGRE5, ADGRL1, ADI1, AEBP1, AGAP3, AGAP6, AGMAT, AGPAT2, AGPAT4, AHCY, AHNAK, AHRR, AHSA1, AHSP, AIRE, AJM1, AJUBA, AK8, AKAP12, AKAP13, AKR1C1, AKT3, ALAD, ALAS2, ALDH1A1, ALDH1L2, ALDH3B1, ALG13, ALPG, ALS2CL, AMH, AMMECR1, AMPD1, AMZ1, ANGPTL4, ANK1, ANK3, ANKHD1, ANKLE1, ANKLE2, ANKRD13B, ANKRD13D, ANKRD18B, ANKRD37, ANKRD44, ANKRD53, ANPEP, ANTXR2, ANXA2R, AP1G2, APBB3, APEH, APLP1, APOBEC3B, APOBEC3C, APOC1, APOL4, APOLD1, AQP3, AQP5, AQP7, AQP9, AREG, ARHGAP22, ARHGAP33, ARHGAP9, ARHGEF40, ARHGEF7, ARID5A, ARIH1, ARL4C, ARL5B, ARMC12, ARMC6, ARMCX4, ARMH4, ARPP21, ARRDC2, ARRDC3, ARTN, ARV1, ASGR2, ASTL, ATF3, ATG16L2, ATG9B, ATIC, ATOSA, ATP1B3, ATP2B1, ATP5IF1, ATP5MC1, ATP5MC3, ATP6V0D2, ATP8A1, ATP9A, AVP, AVPR2, AZGP1, B3GALNT1, B3GNT5, B4GALNT4, B4GALT1, BACE2, BAIAP2L2, BAIAP3, BAZ2B, BCAN, BCL2A1, BCL2L1, BCL2L12, BCL3, BCL6B, BCOR, BEND7, BEST3, BGLAP, BHLHE40, BIRC3, BIRC5, BIRC7, BLVRA, BLVRB, BMPR1B, BMPR2, BOLA3, BRD1, BRD2, BRD9, BRF1, BTBD19, BTG1, BTG2, BTK, BUB1, C14orf93, C15orf62, C17orf107, C19orf25, C1orf116, C1orf198, C2CD4B, C2orf92, C5, C9orf40, C9orf72, CA1, CA8, CABLES1, CACHD1, CACNB2, CACNB4, CACYBP, CAMKK1, CAPN12, CASP6, CAST, CASZ1, CAV1, CBARP, CBLL1, CBR1, CCDC116, CCDC154, CCDC184, CCDC42, CCDC88B, CCDC97, CCL20, CCN1, CCNA1, CCNB1, CCND1, CCNE1, CCNL2, CCR4, CCR7, CCRL2, CCT4, CD109, CD248, CD274, CD300E, CD300LB, CD320, CD44, CD55, CD5L, CD69, CD80, CD83, CD93, CD96, CDC20, CDC42EP4, CDCA2, CDCA8, CDH1, CDH7, CDHR5, CDK5RAP3, CDK9, CDKN1A, CDR2L, CENATAC, CENPA, CEP170B, CERK, CES1, CFAP210, CHCHD10, CHCHD4, CHD1, CHD6, CHI3L1, CHI3L2, CHMP1B, CHRNA10, CHRNE, CHST13, CHST2, CILP, CIMAP1B, CKAP2L, CKS2, CLCN4, CLEC12A, CLEC5A, CLIC2, CLTA, CMAS, CMBL, CMKLR1, CNTN1, COBL, COCH, COL1A1, COLEC12, COX15, CPA3, CPAMD8, CPE, CPEB1, CPEB4, CPLANE2, CPLX1, CPOX, CR2, CRACR2B, CREBZF, CREM, CRHBP, CRIM1, CRIP1, CRIP2, CRMP1, CROCC, CRYBB1, CSGALNACT1, CSGALNACT2, CSNK1D, CSNK1E, CSPG4, CSRNP1, CSTF2, CTNNAL1, CTNNB1, CTSE, CTSO, CX3CL1, CXCL14, CXCL2, CXCL3, CXCL6, CXCL8, CXCR3, CXCR4, CYB5D1, CYLD, CYP27B1, CYP2A6, CYP2S1, CYP4F2, CYSLTR2, CYTH1, CYTH3, DAAM2, DBH, DCLRE1A, DCLRE1B, DCP1B, DCUN1D3, DDAH1, DDHD1, DDIT4, DDX3X, DEFA3, DENND2A, DENND2D, DENND5A, DEPDC7, DEPP1, DFFB, DGKA, DGKD, DGKE, DHCR7, DHRS9, DHX37, DIRAS3, DLG1, DMTN, DNAAF1, DNAH1, DNAH2, DNAJA3, DNAJB5, DNAJB6, DNAJC6, DNASE1L2, DNHD1, DNPH1, DOCK10, DOLPP1, DPF1, DPF3, DPP3, DPYSL3, DRD4, DSE, DST, DSTN, DTWD2, DTX3L, DUOX2, DUSP2, DUSP4, DUSP8, DVL3, DYNC2H1, DYNC2I2, DYNLT4, DZIP3, EARS2, EBF4, ECEL1, ECHS1, ECSIT, EDEM1, EEIG2, EFEMP2, EFHB, EGR3, EIF4EBP1, ELF2, ELF5, ELK3, ELP2, EME2, EML3, EMP1, ENC1, ENDOU, ENO2, ENO3, ENPP3, EOGT, EOLA1, EPB42, EPCAM, EPHB3, EPOR, EPSTI1, ERF, ERFE, ERO1B, ERVK3-1, ESPN, ETS2, ETV3, EVPL, EZR, F3, FAAH, FABP3, FADS3, FAM111B, FAM131A, FAM167A, FAM169A, FAM177A1, FAM217B, FAM43A, FAM89A, FANCE, FARP1, FAT4, FAXC, FCMR, FCN1, FCRL5, FDXR, FECH, FEZ1, FFAR3, FGF18, FGF9, FH, FHDC1, FHIT, FHL2, FHOD1, FIG4, FMNL1, FOSB, FOSL1, FOSL2, FOXO6, FOXRED2, FPGT-TNNI3K, FRK, FRRS1, FSTL3, FTL, FUCA1, FXN, FXYD3, FYN, FZD8, GADD45B, GAL, GAL3ST2, GALE, GALM, GALNT10, GALNT3, GALR2, GARIN1A, GARS1, GATA1, GATA2, GCH1, GCLC, GCLM, GCNA, GDF15, GDPD1, GEM, GEN1, GFI1B, GFUS, GIMAP1, GIMAP6, GJB2, GJC1, GK5, GLI1, GLRX, GLRX5, GNA13, GNAT2, GNG12, GNG4, GNG7, GNPDA1, GOT2, GPA33, GPCPD1, GPNMB, GPR132, GPR137C, GPR157, GPR173, GPR176, GPR183, GPR35, GPR55, GPR75, GPR84, GPRASP1, GPRC5A, GPSM1, GRAMD1B, GRAP2, GREB1, GRIPAP1, GRM2, GSAP, GSDMB, GSR, GSTCD, GSTM2, GTF2H3, GYPA, GYPB, GZF1, H2BC21, H3-3B, H3-5, HADH, HAS1, HBA1, HBA2, HBB, HBD, HBEGF, HBG1, HBG2, HBM, HBQ1, HBS1L, HCN3, HCRTR1, HEATR5B, HEBP1, HECTD3, HEG1, HEMGN, HES1, HES4, HES6, HEY1, HGFAC, HGSNAT, HHIPL1, HIC1, HIF3A, HIGD1B, HIP1R, HIPK3, HIVEP1, HIVEP2, HK1, HLA-DMA, HLA-DMB, HLTF, HMBS, HMHB1, HNMT, HOOK1, HPGD, HR, HS3ST2, HSD3B7, HSDL2, HSPA12A, HSPA8, HTR2A, HYI, ICAM1, ICOSLG, ID1, ID2, ID3, IDH1, IDS, IDUA, IER5L, IFFO2, IFI27, IFIT1, IFIT3, IFITM10, IFT140, IGF2, IGF2BP3, IGLON5, IL18, IL18R1, IL1A, IL1B, IL1RN, IL21R, IL24, IL32, IL33R, IL4I1, IL4R, IL6, IL6R, IMP4, INAFM2, INHBA, INPPL1, INSIG1, INSYN2A, INTS13, INTS6, IQCN, IRF2BPL, IRF4, ITFG1, ITGA5, ITGAX, ITGB3, IZUMO4, JAG1, JAG2, JAM2, JCHAIN, JMJD1C, JMJD6, JOSD1, JUNB, JUND, KASH5, KAZN, KBTBD11, KBTBD12, KCNAB1, KCNAB3, KCND1, KCNE3, KCNH2, KCNJ1, KCNJ10, KCNJ14, KCNJ5, KCNK10, KCNK5, KCNQ4, KDM6B, KEAP1, KL, KLC3, KLF1, KLF10, KLF11, KLF12, KLF13, KLF15, KLF3, KLF4, KLF7, KLHDC8B, KMT2E, KMT5C, KNSTRN, KPNA1, KREMEN1, KREMEN2, KRT13, KTN1, LACTB2, LAMB3, LAMC3, LANCL3, LAP3, LAYN, LBP, LDLR, LDLRAD4, LENG8, LETM2, LFNG, LGALS12, LGALS2, LGALS9C, LHX6, LIAS, LIF, LIG3, LIMD2, LIPN, LMBR1L, LMF1, LMF2, LMNA, LONRF1, LONRF3, LPIN1, LRATD2, LRIG1, LRP2BP, LRRC8C, LRRFIP1, LTBP3, LTBP4, LXN, LY6H, LYNX1, LYPD3, LYZ, LZTR1, LZTS3, MAD2L1, MAF, MAFF, MAGI2, MAL, MALT1, MAN2A1, MAN2C1, MAP2K2, MAP2K3, MAP3K2, MAP3K6, MAP3K7, MAP3K8, MAPK8IP1, MAPKBP1, MARVELD2, MCAM, MCF2L, MCL1, MCOLN1, MCUR1, ME2, ME3, MEF2D, MEGF6, MEIOC, MELTF, METRNL, METTL13, METTL5, MFGE8, MFHAS1, MFSD2A, MFSD2B, MFSD6, MGAT3, MICAL1, MIDEAS, MIDN, MIEF1, MIPEP, MKKS, MLF1, MMP2, MOAP1, MOB3A, MOCS1, MOCS2, MOSPD3, MPC2, MPDZ, MPIG6B, MRFAP1L2, MRO, MRPL10, MRPL15, MRPL16, MRPL18, MRPL22, MRPL35, MRPL44, MRPL49, MRPS10, MRPS23, MRPS27, MRPS31, MRPS35, MSC, MT1E, MT1F, MT1G, MT1X, MT2A, MTMR11, MTMR6, MTSS1, MTUS1, MTUS2, MUC5B, MUC6, MXD1, MXRA7, MXRA8, MYADM, MYBPC3, MYH7B, MYL5, MYO15B, MYO1D, MYO5C, MZT1, N4BP3, NAB2, NADSYN1, NAGLU, NBEA, NCEH1, NCKIPSD, NCMAP, NCR3LG1, NCS1, NDFIP1, NDFIP2, NDRG1, NDST2, NDUFA8, NDUFB5, NDUFB6, NEDD9, NEGR1, NEIL1, NEO1, NETO2, NEU4, NFATC1, NFE2L2, NFE2L3, NFIL3, NFKB1, NFKB2, NFKBID, NFS1, NHLH1, NHLRC1, NID2, NIPAL4, NIPSNAP3B, NKD2, NKTR, NKX6-3, NLE1, NLRP1, NLRP3, NMI, NMNAT3, NMU, NOA1, NOB1, NOD2, NOG, NOP10, NPC1L1, NPDC1, NPL, NPTX1, NPTX2, NQO1, NR3C1, NR4A1, NR4A2, NR4A3, NRARP, NRBP2, NRIP3, NRXN2, NRXN3, NSMCE2, NSMCE4A, NSMF, NTAQ1, NTN1, NTN3, NUGGC, NUP37, NXF1, OLR1, OR2B11, OR7A5, OR7C1, ORC4, ORC5, OSBP2, OSM, P2RX1, P2RY1, P2RY14, P4HA2, PABIR3, PABPN1L, PAM, PANX2, PAQR5, PAQR6, PARD6A, PARP9, PARVG, PBK, PBXIP1, PCCB, PCDH9, PCED1B, PCGF3, PCK2, PCLAF, PCNX1, PCSK5, PDCD1, PDE1C, PDE4A, PDE4B, PDE4C, PDE4D, PDE5A, PDE8A, PDGFA, PDGFD, PDP1, PDRG1, PELI2, PEPD, PER1, PER2, PERP, PFKFB3, PGAP1, PGCKA1, PGGHG, PGM5, PHACTR1, PHACTR3, PHGDH, PHGR1, PHLDA1, PHLDA2, PHLDB1, PHLDB2, PHOSPHO1, PHTF1, PHYKPL, PIGN, PIK3R1, PILRB, PIM1, PIM3, PIP4K2A, PIP5KL1, PITPNM2, PKD1, PKDREJ, PKLR, PKP1, PLA2G2D, PLA2G6, PLA2G7, PLA2R1, PLAAT1, PLAAT5, PLAC9, PLAU, PLAUR, PLCB1, PLCH1, PLEC, PLEK2, PLEKHG2, PLGLB1, PLIN4, PLIN5, PLK1, PLK3, PLPP4, PLXNA3, PLXNB1, PMEPA1, PMP2, PMP22, PNKP, PNMT, PNPLA2, PNPLA7, PNPLA8, PNPO, PODXL2, POFUT1, POLG, POLR1E, POMT1, POP7, POU4F1, PPA1, PPARD, PPBP, PPID, PPIL1, PPP1R16B, PPP1R3C, PPP2R2B, PPP2R2C, PPP2R5A, PPP6R3, PRDM2, PRDM8, PRDX4, PRKAB1, PRKCH, PRKCQ, PRKX, PRMT9, PROC, PRR11, PRSS27, PRTG, PSAT1, PSD, PTCRA, PTGER3, PTGER4, PTGS2, PTH2R, PTOV1, PTPN14, PTPRE, PTPRN, PTX3, PURB, PYGM, QDPR, QNG1, QPCTL, QSOX2, RAB3IL1, RAB42, RADIL, RALGDS, RANBP10, RANBP2, RAP1GAP, RAPGEFL1, RARA, RASD2, RASGEF1B, RASL10A, RASSF2, RBKS, RBM25, RBM38, RBM44, RCL1, RDX, REEP2, REL, RELB, RELCH, RELL1, REN, RET, RETREG1, RFX2, RFX8, RGCC, RGL1, RGMA, RGS13, RGS16, RGS2, RGS5, RGS6, RGS9BP, RHAG, RHCE, RHNO1, RHPN1, RIMKLB, RIN1, RIN2, RIOX2, RITA1, RMND1, RNASE6, RNF103, RNF122, RNF152, RNF168, ROR2, RPA2, RPGR, RPS19BP1, RPS27L, RPUSD3, RRAD, RRM2B, RRP12, RRP9, RTF1, RTL6, RUBCN, RUMY1, RUMY4, RUNX3, RXFP4, S1PR1, SACK1A, SAMD4B, SARS1, SBNO2, SC5D, SCARA5, SCD5, SCHIP1, SCML1, SCN3A, SCN7A, SCN9A, SCNN1A, SCUBE2, SDC1, SDHB, SDR39U1, SEC14L4, SEC61A2, SELE, SELENBP1, SELENOO, SEMA3B, SEMA4A, SEMA4B, SEMA6B, SEMA7A, SEPTIN1, SERPINB2, SERPINB9, SERPINE1, SERPINI2, SERTAD1, SERTM2, SFRP1, SFXN3, SGCG, SGIP1, SGMS2, SGSM2, SH2B2, SH2B3, SH2D1A, SH2D2A, SH3BP4, SH3GL2, SH3RF3, SH3TC1, SH3TC2, SHANK3, SHISA2, SHMT1, SHMT2, SIAH3, SIK1, SIK2, SIK3, SKI, SKIL, SKOR1, SLA, SLAMF6, SLC11A1, SLC12A1, SLC16A11, SLC16A2, SLC16A3, SLC16A6, SLC16A9, SLC18B1, SLC1A4, SLC20A1, SLC22A17, SLC22A4, SLC23A1, SLC23A3, SLC25A15, SLC25A27, SLC25A34, SLC25A37, SLC25A39, SLC25A44, SLC27A3, SLC29A1, SLC2A3, SLC2A6, SLC32A1, SLC35D1, SLC38A1, SLC39A13, SLC40A1, SLC43A2, SLC4A1, SLC4A7, SLC52A1, SLC6A8, SLC7A5, SLC7A8, SLCO4A1, SMAD7, SMIM1, SMIM5, SMOX, SMURF2, SNCA, SNX24, SNX3, SOAT1, SOBP, SOCS1, SOCS3, SOD1, SORL1, SOWAHD, SOX10, SOX7, SPACA6, SPAG1, SPAG4, SPAG6, SPAG9, SPARCL1, SPATA2L, SPATA31C1, SPATA32, SPEG, SPIC, SPOCK2, SPON2, SPPL2B, SPR, SPRY1, SPRYD7, SPSB1, SPSB4, SPTAN1, SPTB, SPTBN1, SRBD1, SRRM3, SRRM5, SS18L1, SSH3, ST3GAL1, STARD10, STARD4, STAT1, STAT4, STEAP2, STEAP3, STK17B, STK38, STRADB, SUCLG2, SULF2, SULT1C4, SUN1, SUN2, SURF6, SUSD5, SYAP1, SYCP2, SYN1, SYNDIG1, SYT4, SYT5, SYTL3, TAB1, TAF12, TAGLN, TAMALIN, TASOR2, TBX6, TCEA2, TCEAL2, TCEAL5, TCF4, TCHH, TCIRG1, TCN1, TDRD6, TDRKH, TEAD4, TEDC1, TEF, TENT4A, TFAP4, TFPI, TGFBR1, TGIF1, TGIF2, TGM2, THBD, THBS1, THBS3, THBS4, THEM6, THOC3, TIGD3, TIMD4, TIMM10, TIMM13, TIMMDC1, TIPARP, TIPE2, TKTL1, TLCD3B, TLCD4, TLNRD1, TLR2, TM4SF1, TMC5, TMEM121B, TMEM141, TMEM14B, TMEM14C, TMEM170B, TMEM178A, TMEM191C, TMEM217, TMEM242, TMEM52B, TMEM69, TMEM71, TMEM88, TMIGD3, TMOD1, TMTC2, TNFAIP3, TNFRSF10D, TNFRSF12A, TNFRSF13B, TNFRSF18, TNFRSF1B, TNFRSF4, TNFRSF8, TNFRSF9, TNK2, TNS1, TOB2, TP53I11, TP53INP1, TP53INP2, TPD52L1, TPM2, TPM4, TPMT, TPP2, TPPP, TPPP3, TPR, TPX2, TRABD, TRAF1, TRAF4, TRAF5, TRAFD1, TRAK2, TREM1, TREML1, TRH, TRIM2, TRIM21, TRIM25, TRIM35, TRIM58, TRIM65, TRUB2, TSC22D2, TSEN54, TSPAN17, TSPO2, TSPYL2, TST, TTC21A, TTK, TTLL3, TTLL7, TUBA1A, TUBB1, TUBB6, TUBG1, TULP2, TUT4, TWNK, TXNL1, UBA7, UBAC1, UBAP1L, UBASH3A, UBE2L6, UBFD1, UBL4A, UBXN10, UBXN11, UGT3A2, ULK1, UPP1, UQCC1, UROD, USP36, USP6, UTP14A, UTRN, UVSSA, VASH1, VASH2, VASN, VCAM1, VDAC3, VENTX, VIM, VIPR1, VPS8, VPS9D1, VWA5A, WASHC4, WASHC5, WDFY2, WDR45B, WDR46, WDR47, WDR49, WDR90, WHRN, WNK2, WNT16, WNT9A, WWC1, XK, XPNPEP2, XXYLT1, XYLB, YBX2, YJEFN3, YPEL5, ZAP70, ZBED5, ZBTB18, ZBTB21, ZBTB32, ZBTB7C, ZC3H12A, ZCCHC14, ZDBF2, ZEB1, ZFP30, ZFP36, ZFX, ZHX2, ZMAT1, ZMAT3, ZNF10, ZNF140, ZNF160, ZNF266, ZNF276, ZNF331, ZNF439, ZNF48, ZNF487, ZNF541, ZNF697, ZSCAN18, ZSWIM4, ZSWIM6

Column: leu2014331x8.xlsx-Sup_Table_S6-EdgeR_MTvsCON_0_05-GeneName
Caption: Click here for additional data file
Genes (1492): A4GALT, AACS, AARS1, AASS, ABCA2, ABCA9, ABCB7, ABCC3, ABHD17C, ABI3BP, ACAP3, ACAT1, ACD, ACE, ACHE, ACOD1, ACOT2, ACOT4, ACR, ACSBG1, ACSL6, ACSM5, ADAM8, ADAMTS1, ADAMTS14, ADAMTS4, ADAMTS6, ADAMTSL4, ADCY1, ADCY7, ADCY9, ADD2, ADGRA2, ADGRE2, ADGRL1, ADI1, ADORA3, ADRA2B, AEBP1, AGAP3, AGAP6, AGMAT, AGPAT2, AGPAT4, AHCY, AHNAK, AHRR, AHSA1, AHSP, AIRE, AJM1, AJUBA, AK8, AKAP12, AKAP13, AKR1C1, AKT3, ALAD, ALAS2, ALDH1A1, ALDH1L2, ALDH3B1, ALG13, ALPG, ALS2CL, AMH, AMMECR1, AMPD1, AMZ1, ANGPTL4, ANK1, ANK3, ANKHD1, ANKLE1, ANKLE2, ANKRD13B, ANKRD13D, ANKRD18B, ANKRD34A, ANKRD37, ANKRD44, ANKRD53, ANPEP, ANTXR2, ANXA2R, AP1G2, APBB3, APEH, APLP1, APOBEC3B, APOBEC3C, APOC1, APOL4, APOLD1, AQP3, AQP5, AQP7, AQP9, AREG, ARHGAP22, ARHGAP33, ARHGAP9, ARHGEF40, ARHGEF7, ARID5A, ARIH1, ARL4C, ARL5B, ARMC12, ARMC6, ARMCX4, ARMH4, ARPP21, ARRDC2, ARRDC3, ARTN, ARV1, ASGR2, ASTL, ATF3, ATG16L2, ATG9B, ATIC, ATOSA, ATP1B3, ATP2B1, ATP5IF1, ATP5MC1, ATP5MC3, ATP6V0D2, ATP8A1, ATP9A, AVP, AVPR2, AZGP1, B3GALNT1, B3GNT5, B4GALNT4, B4GALT1, BACE2, BAIAP2L2, BAIAP3, BAZ2B, BCAN, BCL2A1, BCL2L1, BCL2L12, BCL3, BCL6B, BCOR, BEND7, BEST3, BGLAP, BHLHE40, BIRC3, BIRC5, BIRC7, BLVRA, BLVRB, BMPR1B, BMPR2, BOLA3, BRD1, BRD2, BRD9, BRF1, BTBD19, BTG1, BTG2, BTK, BUB1, C14orf93, C15orf62, C17orf107, C19orf25, C1orf116, C1orf198, C2CD4B, C2orf92, C5, C9orf40, C9orf72, CA1, CA8, CABLES1, CACHD1, CACNB2, CACNB4, CACYBP, CAMKK1, CAPN12, CASP6, CAST, CASZ1, CAV1, CBARP, CBLL1, CBR1, CCDC116, CCDC154, CCDC184, CCDC42, CCDC88B, CCDC97, CCL18, CCL20, CCL3L1, CCL4, CCL4L2, CCN1, CCNA1, CCNB1, CCND1, CCNE1, CCNL2, CCR4, CCR7, CCRL2, CCT4, CD109, CD248, CD274, CD300E, CD300LB, CD320, CD44, CD55, CD5L, CD69, CD80, CD83, CD93, CD96, CDC20, CDC42EP4, CDCA2, CDCA8, CDH1, CDH7, CDHR5, CDK5RAP3, CDK9, CDKN1A, CDR2L, CENATAC, CENPA, CEP170B, CERK, CES1, CFAP210, CHCHD10, CHCHD4, CHD1, CHD6, CHI3L1, CHI3L2, CHMP1B, CHRNA10, CHRNE, CHST13, CHST2, CILP, CIMAP1B, CKAP2L, CKS2, CLCN4, CLEC12A, CLEC5A, CLIC2, CLTA, CMAS, CMBL, CMKLR1, CNTN1, COBL, COCH, COL1A1, COLEC12, COX15, CPA3, CPAMD8, CPE, CPEB1, CPEB4, CPLANE2, CPLX1, CPOX, CR2, CRACR2B, CREBZF, CREM, CRHBP, CRIM1, CRIP1, CRIP2, CRMP1, CROCC, CRYBB1, CSGALNACT1, CSGALNACT2, CSNK1D, CSNK1E, CSPG4, CSRNP1, CSTF2, CTNNAL1, CTNNB1, CTSE, CTSO, CX3CL1, CXCL14, CXCL2, CXCL3, CXCL6, CXCL8, CXCR3, CXCR4, CYB5D1, CYLD, CYP27B1, CYP2A6, CYP2B6, CYP2D7, CYP2S1, CYP4F2, CYSLTR2, CYTH1, CYTH3, DAAM2, DACH1, DBH, DCLRE1A, DCLRE1B, DCP1B, DCUN1D3, DDAH1, DDHD1, DDIT4, DDX3X, DEFA3, DENND2A, DENND2D, DENND5A, DEPDC7, DEPP1, DFFB, DGKA, DGKD, DGKE, DHCR7, DHRS9, DHX37, DIRAS3, DLG1, DMTN, DNAAF1, DNAH1, DNAH2, DNAJA3, DNAJB5, DNAJB6, DNAJC6, DNASE1L2, DNHD1, DNPH1, DOCK10, DOLPP1, DPF1, DPF3, DPP3, DPYSL3, DRD4, DSE, DST, DSTN, DTWD2, DTX3L, DUOX2, DUSP2, DUSP4, DUSP8, DVL3, DYNC2H1, DYNC2I2, DYNLT4, DZIP3, EARS2, EBF4, ECEL1, ECHS1, ECSIT, EDEM1, EEIG2, EFEMP2, EFHB, EGR3, EIF4EBP1, ELF2, ELF5, ELK3, ELP2, EME2, EML3, EMP1, ENC1, ENDOU, ENO2, ENO3, ENPP3, EOGT, EOLA1, EPB42, EPCAM, EPHB3, EPOR, EPSTI1, ERF, ERFE, ERO1B, ERVK3-1, ESPN, ETS2, ETV3, EVPL, EZR, F3, FAAH, FABP3, FADS3, FAM111B, FAM131A, FAM167A, FAM169A, FAM177A1, FAM217B, FAM43A, FAM89A, FANCE, FARP1, FAT4, FAXC, FCGBP, FCGR2C, FCMR, FCN1, FCRL5, FDXR, FECH, FEZ1, FFAR3, FGF18, FGF9, FH, FHDC1, FHIT, FHL2, FHOD1, FIG4, FMNL1, FOSB, FOSL1, FOSL2, FOXO6, FOXRED2, FPGT-TNNI3K, FRK, FRRS1, FSTL3, FTL, FUCA1, FXN, FXYD3, FYN, FZD8, GADD45B, GAL, GAL3ST2, GALE, GALM, GALNT10, GALNT3, GALR2, GARIN1A, GATA1, GATA2, GCH1, GCLC, GCLM, GCNA, GDF10, GDF15, GDPD1, GEM, GEN1, GFI1B, GFUS, GIMAP1, GIMAP6, GJB2, GJC1, GK5, GLI1, GLRX, GLRX5, GNA13, GNAT2, GNG12, GNG4, GNG7, GNPDA1, GOT2, GPA33, GPCPD1, GPIHBP1, GPNMB, GPR132, GPR137C, GPR157, GPR173, GPR176, GPR183, GPR35, GPR55, GPR75, GPR84, GPRASP1, GPRC5A, GPSM1, GRAMD1B, GRAP2, GREB1, GRIPAP1, GRM2, GSAP, GSDMB, GSR, GSTCD, GSTM2, GTF2H3, GYPA, GYPB, GZF1, H2BC21, H3-3B, H3-5, HADH, HAS1, HBA1, HBA2, HBB, HBD, HBEGF, HBG1, HBG2, HBM, HBQ1, HBS1L, HCN3, HCRTR1, HEATR5B, HEBP1, HECTD3, HEG1, HEMGN, HES1, HES4, HES6, HEY1, HGFAC, HGSNAT, HHIPL1, HIC1, HIF3A, HIGD1B, HIP1R, HIPK3, HIVEP1, HIVEP2, HK1, HLA-DMA, HLA-DMB, HLTF, HMBS, HMHB1, HNMT, HNRNPU, HOOK1, HPGD, HR, HS3ST2, HSD3B7, HSDL2, HSPA12A, HSPA8, HTR2A, HYI, ICAM1, ICOSLG, ID1, ID2, ID3, IDH1, IDS, IDUA, IER5L, IFFO2, IFI27, IFIT1, IFIT3, IFITM10, IFT140, IGF2, IGF2BP3, IGLON5, IL18, IL18R1, IL1A, IL1B, IL1RN, IL21R, IL24, IL32, IL33R, IL4I1, IL4R, IL6, IL6R, IMP4, INAFM2, INHBA, INPPL1, INSIG1, INSYN2A, INTS13, INTS6, IQCJ-SCHIP1, IQCN, IRF2BPL, IRF4, ITFG1, ITGA5, ITGAX, ITGB3, IZUMO4, JAG1, JAG2, JAM2, JCHAIN, JMJD1C, JMJD6, JOSD1, JUNB, JUND, KASH5, KAZN, KBTBD11, KBTBD12, KCNAB1, KCNAB3, KCND1, KCNE3, KCNH2, KCNJ1, KCNJ10, KCNJ14, KCNJ5, KCNK10, KCNK5, KCNQ4, KDM6B, KEAP1, KL, KLC3, KLF1, KLF10, KLF11, KLF12, KLF13, KLF15, KLF3, KLF4, KLF7, KLHDC8B, KMT2E, KMT5C, KNSTRN, KPNA1, KREMEN1, KREMEN2, KRT13, KTN1, LACTB2, LAMB3, LAMC3, LANCL3, LAP3, LAYN, LBP, LDLR, LDLRAD4, LENG8, LETM2, LFNG, LGALS12, LGALS2, LGALS9C, LHX6, LIAS, LIF, LIG3, LIMD2, LIPN, LMBR1L, LMF1, LMF2, LMNA, LONRF1, LONRF3, LPIN1, LRATD2, LRIG1, LRP2BP, LRRC8C, LRRFIP1, LTBP3, LTBP4, LXN, LY6H, LYNX1, LYPD3, LYZ, LZTR1, LZTS3, MAD2L1, MAF, MAFF, MAGI2, MAL, MALT1, MAN2A1, MAN2C1, MAP2K2, MAP2K3, MAP3K2, MAP3K6, MAP3K7, MAP3K8, MAPK8IP1, MAPKBP1, MARVELD2, MCAM, MCF2L, MCL1, MCOLN1, MCUR1, ME2, ME3, MEF2D, MEGF6, MEIOC, MELTF, METRNL, METTL13, METTL5, MFGE8, MFHAS1, MFSD2A, MFSD2B, MFSD6, MGAT3, MICAL1, MIDEAS, MIDN, MIEF1, MIPEP, MKKS, MLF1, MMP2, MOAP1, MOB3A, MOCS1, MOCS2, MOSPD3, MPC2, MPDZ, MPIG6B, MRM1, MRO, MRPL10, MRPL15, MRPL16, MRPL18, MRPL22, MRPL35, MRPL44, MRPL49, MRPS10, MRPS23, MRPS27, MRPS31, MRPS35, MSC, MT1E, MT1F, MT1G, MT1X, MT2A, MTMR11, MTMR6, MTSS1, MTUS1, MTUS2, MUC5B, MUC6, MXD1, MXRA7, MXRA8, MYADM, MYBPC3, MYH7B, MYL5, MYO15B, MYO1D, MYO5C, MZT1, N4BP3, NAB2, NADSYN1, NAGLU, NATD1, NBEA, NCEH1, NCKIPSD, NCMAP, NCR3LG1, NCS1, NDFIP1, NDFIP2, NDRG1, NDST2, NDUFA8, NDUFB5, NDUFB6, NEDD9, NEGR1, NEIL1, NEO1, NETO2, NEU4, NFATC1, NFE2L2, NFE2L3, NFIL3, NFKB1, NFKB2, NFKBID, NFS1, NHLH1, NHLRC1, NID2, NIPAL4, NIPSNAP3B, NKD2, NKTR, NKX6-3, NLE1, NLRP1, NLRP3, NMI, NMNAT3, NMU, NOA1, NOB1, NOD2, NOG, NOP10, NPC1L1, NPDC1, NPL, NPTX1, NPTX2, NQO1, NR3C1, NR4A1, NR4A2, NR4A3, NRARP, NRBP2, NRIP3, NRXN2, NRXN3, NSMCE2, NSMCE4A, NSMF, NTAQ1, NTN1, NTN3, NUGGC, NUP37, NXF1, OLR1, OR2B11, OR7A5, OR7C1, ORC4, ORC5, OSBP2, OSM, P2RX1, P2RY1, P2RY14, P4HA2, PABIR3, PABPN1L, PAM, PANX2, PAQR5, PAQR6, PARD6A, PARP9, PARVG, PBK, PBXIP1, PCCB, PCDH9, PCED1B, PCGF3, PCK2, PCLAF, PCNX1, PCSK5, PDCD1, PDE1C, PDE4A, PDE4B, PDE4C, PDE4D, PDE5A, PDE8A, PDGFA, PDGFD, PDP1, PDRG1, PELI2, PEPD, PER1, PER2, PERP, PFKFB3, PGAP1, PGCKA1, PGGHG, PGM5, PHACTR1, PHACTR3, PHGDH, PHGR1, PHLDA1, PHLDA2, PHLDB1, PHLDB2, PHOSPHO1, PHTF1, PHYKPL, PIGN, PIK3R1, PILRB, PIM1, PIM3, PIP4K2A, PIP5KL1, PITPNM2, PKD1, PKDREJ, PKLR, PKP1, PLA2G2D, PLA2G6, PLA2G7, PLA2R1, PLAAT1, PLAAT5, PLAC9, PLAU, PLAUR, PLCB1, PLCH1, PLEC, PLEK2, PLEKHG2, PLGLB1, PLIN4, PLIN5, PLK1, PLK3, PLPP4, PLXNA3, PLXNB1, PMEPA1, PMP2, PMP22, PNKP, PNMT, PNPLA2, PNPLA7, PNPLA8, PNPO, PODXL2, POFUT1, POLG, POLR1E, POMT1, POP7, POU4F1, PPA1, PPARD, PPBP, PPID, PPIL1, PPP1R16B, PPP1R3C, PPP2R2B, PPP2R2C, PPP2R5A, PPP6R3, PRDM2, PRDM8, PRDX4, PRKAB1, PRKCH, PRKCQ, PRKX, PRMT9, PROC, PRR11, PRSS27, PRTG, PSAT1, PSD, PTCRA, PTGER3, PTGER4, PTGS2, PTH2R, PTOV1, PTPN14, PTPRE, PTPRN, PTX3, PURB, PYGM, QDPR, QNG1, QPCTL, QSOX2, RAB3IL1, RAB42, RADIL, RALGDS, RANBP10, RANBP2, RAP1GAP, RAPGEFL1, RARA, RASD2, RASGEF1B, RASL10A, RASSF2, RBKS, RBM25, RBM38, RBM44, RCL1, RDX, REEP2, REL, RELB, RELCH, RELL1, REN, RET, RETREG1, RFX2, RFX8, RGCC, RGL1, RGMA, RGS13, RGS16, RGS2, RGS5, RGS6, RGS9BP, RHAG, RHCE, RHNO1, RHPN1, RIMKLB, RIN1, RIN2, RIOX2, RITA1, RMND1, RNASE6, RNF103, RNF122, RNF152, RNF168, ROR2, RPA2, RPGR, RPS19BP1, RPS27L, RPUSD3, RRAD, RRM2B, RRP12, RRP9, RTF1, RTL6, RUBCN, RUMY1, RUMY4, RUNX3, RXFP4, S1PR1, SACK1A, SAMD4B, SBNO2, SC5D, SCARA5, SCD5, SCHIP1, SCML1, SCN3A, SCN7A, SCN9A, SCNN1A, SCUBE2, SDC1, SDHB, SDR39U1, SEC14L4, SEC61A2, SELE, SELENBP1, SELENOO, SEMA3B, SEMA4A, SEMA4B, SEMA6B, SEMA7A, SERPINB2, SERPINB9, SERPINE1, SERPINI2, SERTAD1, SERTM2, SFRP1, SFXN3, SGCG, SGIP1, SGMS2, SGSM2, SH2B2, SH2B3, SH2D1A, SH2D2A, SH3BP4, SH3GL2, SH3RF3, SH3TC1, SH3TC2, SHANK3, SHISA2, SHMT1, SHMT2, SIAH3, SIK1, SIK2, SIK3, SKI, SKIL, SKOR1, SLA, SLAMF6, SLC11A1, SLC12A1, SLC16A11, SLC16A2, SLC16A3, SLC16A6, SLC16A9, SLC18B1, SLC1A4, SLC20A1, SLC22A17, SLC22A4, SLC23A1, SLC23A3, SLC25A15, SLC25A27, SLC25A34, SLC25A37, SLC25A39, SLC25A44, SLC27A3, SLC29A1, SLC2A3, SLC2A6, SLC32A1, SLC35D1, SLC38A1, SLC39A13, SLC40A1, SLC43A2, SLC4A1, SLC4A7, SLC52A1, SLC6A8, SLC7A5, SLC7A8, SLCO4A1, SMAD7, SMIM1, SMIM5, SMOX, SMURF2, SNCA, SNX24, SNX3, SOAT1, SOBP, SOCS1, SOCS3, SOD1, SOD2, SORL1, SOWAHD, SOX10, SOX7, SPACA6, SPAG1, SPAG4, SPAG6, SPAG9, SPARCL1, SPATA2L, SPATA31C1, SPATA32, SPEG, SPIC, SPOCK2, SPON2, SPPL2B, SPR, SPRY1, SPRYD7, SPSB1, SPSB4, SPTAN1, SPTB, SPTBN1, SRBD1, SRRM3, SRRM5, SS18L1, SSH3, ST3GAL1, STARD10, STARD4, STAT1, STAT4, STEAP2, STEAP3, STK17B, STK38, STRADB, SUCLG2, SULF2, SULT1C4, SUN1, SUN2, SURF6, SUSD5, SYAP1, SYCP2, SYN1, SYNDIG1, SYNE3, SYT4, SYT5, SYTL3, TAB1, TAF12, TAGLN, TAMALIN, TASOR2, TBX6, TCEA2, TCEAL2, TCEAL5, TCF4, TCHH, TCIRG1, TCN1, TDRD6, TDRKH, TEAD4, TEDC1, TEF, TENT4A, TFAP4, TFPI, TGFBR1, TGIF1, TGIF2, TGM2, THBD, THBS1, THBS3, THBS4, THEM6, THOC3, TIGD3, TIMD4, TIMM10, TIMM13, TIMMDC1, TIPARP, TIPE2, TKTL1, TLCD3B, TLCD4, TLNRD1, TLR2, TM4SF1, TMC5, TMC6, TMEM121B, TMEM141, TMEM14B, TMEM14C, TMEM170B, TMEM178A, TMEM191C, TMEM217, TMEM242, TMEM52B, TMEM69, TMEM71, TMEM88, TMOD1, TMTC2, TNFAIP3, TNFRSF10D, TNFRSF12A, TNFRSF13B, TNFRSF18, TNFRSF1B, TNFRSF4, TNFRSF8, TNFRSF9, TNK2, TNS1, TOB2, TP53I11, TP53INP1, TP53INP2, TPD52L1, TPM2, TPM4, TPMT, TPP2, TPPP, TPPP3, TPR, TPX2, TRABD, TRAF1, TRAF4, TRAF5, TRAFD1, TRAK2, TREM1, TREML1, TRH, TRIM2, TRIM21, TRIM25, TRIM35, TRIM58, TRIM65, TRUB2, TSC22D2, TSEN54, TSPAN17, TSPO2, TSPYL2, TST, TTC21A, TTK, TTLL3, TTLL7, TUBA1A, TUBB1, TUBB6, TUBG1, TULP2, TUT4, TXNL1, UBA7, UBAC1, UBAP1L, UBASH3A, UBE2L6, UBFD1, UBL4A, UBXN10, UBXN11, UGT3A2, ULK1, UPP1, UQCC1, UROD, USP36, USP6, UTP14A, UTRN, UVSSA, VASH1, VASH2, VASN, VCAM1, VDAC3, VENTX, VIM, VIPR1, VPS8, VPS9D1, VWA5A, WASHC4, WASHC5, WDFY2, WDR45B, WDR46, WDR47, WDR49, WDR90, WHRN, WNK2, WNT16, WNT9A, WWC1, XK, XPNPEP2, XXYLT1, XYLB, YBX2, YJEFN3, YPEL5, ZAP70, ZBED5, ZBTB18, ZBTB21, ZBTB32, ZBTB7C, ZC3H12A, ZCCHC14, ZDBF2, ZEB1, ZFP30, ZFP36, ZFX, ZHX2, ZMAT1, ZMAT3, ZNF10, ZNF140, ZNF160, ZNF266, ZNF276, ZNF331, ZNF439, ZNF48, ZNF487, ZNF541, ZNF697, ZNHIT3, ZSCAN18, ZSWIM4, ZSWIM6
